Paper: PMC7658007
Gene lists read by software from the paper's tables and supplementary files (Rummagene). Names were converted to human gene symbols, whatever the organism studied; row order is not kept.

Column: Table_4.xlsx-Table_S1-Unnamed_1
Caption: metabolism, the autophagy signaling pathway, and the AGE-RAGE signaling pathway ( Figure 5B and **Supplemental Table S4**)  Click here for additional data file
Genes (130): ACHE ACTN4 AGTR1 AKAP17A AKR1C2 ANAPC4 ANKS6 ARHGAP28 ARMC8 ASPH ASPSCR1 ATG12 ATG7 BICD1 BPTF C2CD2 CAPN5 CCAR1 CCAR2 CCDC14 CEP170 CEP97 CHCHD10 CHD4 COL4A6 COP1 COPS7A DCAKD DCTN1 DHPS DNAJB5 DNAJB6 DPAGT1 EI24 EIF2AK2 ERC1 ETFA FAM117A FASTK FBXW11 FHIP2B FNDC3A GGT5 GLCE GLOD4 GOLGA8O GSR HARS1 HIVEP3 HMCES HNRNPA1 HNRNPH1 IDH2 IFT122 IFT25 INPP5B INTS9 IRF3 ITM2B KIAA0319L LETMD1 LRBA MARCHF7 MCM7 MED27 MEIS1 METTL15 MGLL MLH1 MPC1 MTFR1L MVB12B NAA10 NAGK NDUFA13 NEIL1 NEK9 NPM1 ODF2L PAN2 PHF24 PLEC PNKP POLI PPP1R12B PPP4R3A PRKAG1 PRMT5 PTPRA RAE1 RASSF4 RIOK1 RIOK3 RNASE4 RNF38 RPL13A RPL18 RPS3 SCP2 SCRN3 SEC23B SEMA4C SEPTIN9 SGCE SIRPA SLC25A16 SLC38A2 SLC8B1 SMPD4 STAT5A TBC1D22A TBL1X TMLHE TRIM22 TSEN2 U2SURP UBC USP19 VPS54 WARS1 WASHC2C WBP1 WDR36 WIPI1 ZBTB47 ZC3HAV1 ZDHHC7 ZNF180 ZNF414 ZNF791

Column: Table_4.xlsx-Table_S1-Unnamed_2
Caption: metabolism, the autophagy signaling pathway, and the AGE-RAGE signaling pathway ( Figure 5B and **Supplemental Table S4**)  Click here for additional data file
Genes (130): ACHE ACTN4 AGTR1 AKAP17A AKR1C2 ANAPC4 ANKS6 ARHGAP28 ARMC8 ASPH ASPSCR1 ATG12 ATG7 BICD1 BPTF C2CD2 CAPN5 CCAR1 CCAR2 CCDC14 CEP170 CEP97 CHCHD10 CHD4 COL4A6 COP1 COPS7A DCAKD DCTN1 DHPS DNAJB5 DNAJB6 DPAGT1 EI24 EIF2AK2 ERC1 ETFA FAM117A FASTK FBXW11 FHIP2B FNDC3A GGT5 GLCE GLOD4 GOLGA8O GSR HARS1 HIVEP3 HMCES HNRNPA1 HNRNPH1 IDH2 IFT122 IFT25 INPP5B INTS9 IRF3 ITM2B KIAA0319L LETMD1 LRBA MARCHF7 MCM7 MED27 MEIS1 METTL15 MGLL MLH1 MPC1 MTFR1L MVB12B NAA10 NAGK NBPF15 NDUFA13 NEIL1 NEK9 NPM1 ODF2L PAN2 PLEC PNKP POLI PPP1R12B PPP4R3A PRKAG1 PRMT5 PTPRA RAE1 RASSF4 RIOK1 RIOK3 RNASE4 RNF38 RPL13A RPL18 RPS3 SCP2 SCRN3 SEC23B SEMA4C SEPTIN9 SGCE SIRPA SLC25A16 SLC38A2 SLC8B1 SMPD4 STAT5A TBC1D22A TBL1X TMLHE TRIM22 TSEN2 U2SURP UBC USP19 VPS54 WARS1 WASHC2C WBP1 WDR36 WIPI1 ZBTB47 ZC3HAV1 ZDHHC7 ZNF180 ZNF414 ZNF791
